Paper: PMC11806485
Gene lists read by software from the paper's tables and supplementary files (Rummagene). Names were converted to human gene symbols, whatever the organism studied; row order is not kept.

Column: sj-xls-1-smo-10.1177_20503121251316595.xls-Supplementary_Table_S5-Supplementary_Table_S5_Summary_of_genome-wide_association_studies_GWAS_datasets_of_UK_Biobank_22506_111
Genes (65): HLA-A, ITGAX, KANSL1, HEMK1, FGFR1, UCKL1, ALDH2, CHRNA5, FOXN2, RMND1, UGGT2, RMC1, ADCY3, CD47, RBM43, MAML3, PPP2R5A, CZIB, CHRNB2, ANKRD36, CTC1, TDRD9, MAP4, STIMATE, WDR24, PPP6C, CCDC167, GAPVD1, CLEC18A, RPL7L1, ZNF333, KIF26A, MUSTN1, ACTR1B, GMPPB, ERCC8, ELOVL7, SFMBT1, RGPD8, PPP1R16A, SHTN1, DNAJC27, OGFRL1, EDEM2, CENPO, ITIH4, PCCA, ABITRAM, STK32C, ZSCAN26, STRIP1, CLEC18C, ZDHHC13, PRDM5, LYG1, SRR, COX6B2, EMB, WDPCP, RPS26, ZFP57, SNX32, C15orf40, CTSW, CARD9

Column: sj-xls-1-smo-10.1177_20503121251316595.xls-Supplementary_Table_S5-Unnamed_2
Genes (64): EMB, ADCY3, STK32C, RMND1, FOXN2, ALDH2, SRR, ZNF333, CLEC18C, UGGT2, RGPD8, GMPPB, MAML3, STIMATE, TDRD9, HLA-A, PCCA, KANSL1, ITGAX, EDEM2, KIF26A, CZIB, PRDM5, ABITRAM, ANKRD36, WDR24, GAPVD1, PPP2R5A, ELOVL7, SFMBT1, ACTR1B, STRIP1, MUSTN1, CHRNA5, SNX32, ZDHHC13, RBM43, CHRNB2, UCKL1, RPL7L1, RMC1, COX6B2, PPP1R16A, MAP4, CLEC18A, HEMK1, OGFRL1, ERCC8, CARD9, CTC1, ITIH4, LYG1, ZFP57, PPP6C, CTSW, CCDC167, WDPCP, DNAJC27, CD47, CENPO, SHTN1, FGFR1, RPS26, C15orf40
